Paper: PMC6792267
Source: Rummagene, which extracts columns of genes from supplementary tables. Genes are given as human symbols even where the study used another organism, and not in the table's order.

Column: 13059_2019_1818_MOESM7_ESM.xlsx-top_CGI_probe_DM_method_fdr5-Unnamed_1
Caption: region surrounding each gene by the distance metric method (Fig. 4a and Additional file **7**)  Additional file 7. Related to Fig. 4. Complete set of probe-level CGI correlations between DNA methylation and nearby SSV event, according to regression model applied (i.e. what covariates were considered). Results by both genomic region windows method (e.g. 0-100 kb upstream, 0-100 kb downstream, or within the gene body) and distance metric method are included. The top significant mRNAs (FDR < 5% by distance metric method, correcting for cancer type and CNA) and related information are highlighted in a separate Excel tab
Genes (613): ABL1, ABT1, ACAP3, ACP6, ACSF3, ACTL7B, ACVRL1, ADAM10, ADAMTS14, ADAMTSL4, ADAR, ADGRB2, ADRA2C, AEBP2, AFAP1, AGRN, AJUBA, AK1, ALDH9A1, ALPI, ANKDD1A, ANKRD11, AOPEP, AP2A2, APOBR, ARAP1, ARF1, ARF5, ARHGAP12, ARHGEF17, ARHGEF18, ARHGEF28, ARIH1, ARL8B, ARMC2, ARMC9, ASIC3, ASPNAT, ASPSCR1, ATMIN, ATP5MC1, ATP6V0A1, ATP6V0C, ATP6V0E1, ATP9A, ATP9B, ATR, ATXN1L, ATXN7L2, AURKAIP1, B2M, BAIAP2, BAIAP3, BANP, BARD1, BCDIN3D, BECN1, BEND3, BHLHE41, BLOC1S4, BLTP3B, BRAF, BRD1, BRD9, BRI3BP, BRSK2, BTBD9, BTF3, BUB3, C11orf24, C12orf42, C1orf159, C21orf58, CACNA1A, CACNA1H, CACNB1, CACNG2, CADM2, CALCOCO2, CAMTA2, CARD14, CARS1, CBFA2T3, CBX4, CCDC167, CCDC178, CCDC71, CCNI, CCP110, CCT2, CD151, CD274, CD63, CD81, CDK5R2, CENPV, CEP350, CEP72, CFAP300, CHD1L, CHKA, CHLSN, CHPF2, CHPT1, CHRNB2, CHST13, CHST8, CIAO2A, CISH, CLSTN1, CNN2, CNNM4, COASY, COMTD1, COPRS, COQ10A, COQ3, COX17, COX6B2, CPNE3, CPSF6, CRHR2, CRTC3, CRY2, CRYBG2, CSNK1G2, CSRNP2, CSTB, CTDP1, CTDSP1, CTTN, CUX1, CYB561D1, CYCS, CYP27B1, CYP2A6, CYP2D6, CYP2U1, DAB1, DACT1, DAZAP2, DBF4B, DCPS, DCUN1D5, DDX18, DENND1A, DIMT1, DIP2C, DMRTA2, DMRTB1, DNAJA2, DNLZ, DOHH, DOK6, DPM3, DRC5, DRG2, DSCAML1, DSCC1, DUSP5, DVL1, DYNC2I1, DYNLRB1, DYRK2, EEF1E1, EIF4EBP2, EIPR1, ELAC2, EML6, ENC1, ENTPD6, EPHA8, ERC2, ERCC2, ERG, ERI1, ERI3, ESCO1, ETAA1, ETV6, EXOC2, EXOC7, EXOSC6, F2R, FA2H, FAM133B, FANCC, FASN, FBXL15, FBXL5, FCGRT, FEM1A, FEZF1, FEZF2, FGF9, FGFRL1, FHOD1, FKBP3, FNIP1, FOSB, FOSL1, FOXL2NB, FOXRED2, FRMD8, FRS2, FXYD5, GAL3ST1, GALNT13, GALNT16, GALNT3, GATA2, GATA4, GATD3, GBE1, GDF6, GIGYF2, GJA8, GK5, GLRA1, GNA11, GNAI1, GNAT1, GPR107, GPR161, GPR68, GRAMD4, GREB1, GSE1, GSTO2, GTF2IRD1, GTF3C6, H2AX, HAPLN2, HCFC2, HDAC4, HELLS, HEMK1, HERC2, HERC3, HERPUD2, HIPK1, HIPK3, HNRNPU, HSD17B1, HSP90AB1, HTR6, HTRA4, ICA1L, ICAM1, IFT56, ILF2, INPP1, INPP5A, INSIG2, INTS10, INTS11, IRF1, IRF2BP1, IRF2BPL, ITGAV, ITPRIP, IVNS1ABP, JAKMIP3, JUP, KATNBL1, KCMF1, KCNG4, KCNH6, KCNJ2, KCNJ6, KCNQ2, KCNQ3, KCNV1, KDM4B, KDM6B, KIAA1549, KIF17, KIF26A, KLF13, KLF16, KLHDC9, KLHL9, KNDC1, KRCC1, LASP1, LBR, LCOR, LDLRAD3, LGR5, LMF1, LONRF1, LRP4, LRP5, LRRC59, LTBP4, LTC4S, LY6H, LY9, LZTS2, MAD1L1, MAGI2, MAP1S, MAP2K2, MAP3K10, MAP3K5, MAST3, MATR3, MBOAT2, MCFD2, MCM10, MCUR1, ME2, MED4, MEGF9, MIER2, MIMS2, MLLT3, MOGAT3, MON1A, MPST, MRGPRE, MRPL23, MRPL42, MRPS9, MTCL2, MTFP1, MTPAP, MTRES1, MUC5B, MYLK, MYO9B, NAA38, NABP2, NADK, NADK2, NARF, NCLN, NCOR2, NEK2, NET1, NF1, NFATC1, NFIC, NFKBID, NHSL3, NIPA1, NISCH, NOCT, NOL4L, NOL7, NOM1, NPAS1, NPFFR2, NPR3, NPTX1, NR1D2, NSD1, NSMAF, NSMF, NT5DC3, NTN3, NTSR1, NUFIP2, NWD2, OLFM2, ONECUT1, OSBPL7, OTULIN, OTULINL, P2RX3, PABPC1, PARD3, PAX5, PCCB, PCDHB7, PCGF6, PCNT, PDCL3, PDE10A, PELI1, PHF2, PHLPP1, PHPT1, PIK3CG, PIP5K1C, PITRM1, PLA2G15, PLEKHA5, PLGRKT, PLXNA2, POMK, PPA2, PPFIA3, PPIA, PPP1R9B, PPP3CC, PRELID3B, PRKCI, PRKCZ, PRMT2, PRR12, PRTFDC1, PSMA5, PSMC4, PTDSS2, PTPRN2, PTPRS, PYGB, QTRT1, RAB21, RAB3A, RAB3IP, RAB40C, RAB4B, RABGEF1, RAC3, RAD21, RAI1, RALGAPA1, RALGAPB, RARG, RASA3, RASSF1, RAVER1, RAX, RBM15, RBM46, RDH14, RFX2, RHOT1, RIC8A, RMND5B, RNF126, RNF216, RNF39, RNFT1, RNPC3, RPAP1, RPF1, RPH3AL, RPL26, RPL37, RPS26, RPTOR, RRP1, RTN2, RWDD1, RYR1, S100A6, S1PR2, SAE1, SAR1A, SAXO6, SBNO2, SCARA5, SCLY, SCN4B, SCOC, SCRN1, SGO1, SGSM3, SGTA, SHANK2, SHC2, SKI, SKIL, SLC12A7, SLC22A16, SLC27A4, SLC35D1, SLC35E3, SLC38A10, SLC4A8, SLC6A15, SLC6A19, SLC6A3, SLC7A2, SMAD4, SMAD7, SMARCA4, SMARCD2, SNORC, SNUPN, SNX14, SNX6, SOD2, SPAG7, SPEN, SRCAP, SRRM1, SS18, SSU72, ST14, ST3GAL3, STARD10, STK32C, STK39, STOM, STRN, SUMF1, SUSD6, SUZ12, TACSTD2, TAF3, TAF4, TAFA4, TALDO1, TAS1R2, TBC1D15, TBC1D16, TBC1D22A, TBL3, TBPL1, TBX15, TDG, TDRD3, TECR, TEFM, TEKTL1, TEX29, TFEB, TFR2, THOP1, THUMPD3, TIGAR, TLL2, TMEM160, TMEM259, TMEM44, TMPRSS9, TNRC18, TOP6BL, TOR4A, TP53RK, TPK1, TRAF7, TRAK1, TRAPPC9, TRIM26, TRIO, TROAP, TRPC4AP, TRPM2, TSLIG3C, TSPAN3, TTLL7, TUBB, TUBGCP3, TYSND1, UBA2, UBAC2, UBE2J2, UHRF2, UNC13A, UNC5A, UNKL, USP30, VGLL4, VIPR1, VIPR2, VWA1, WBP2NL, WDR1, WDR18, WDR37, WDR43, WRNIP1, WSCD1, XPO7, YBX3, YIPF4, YTHDC1, YWHAZ, YY1, ZBTB22, ZBTB40, ZBTB47, ZBTB7B, ZC3H11A, ZC3H12A, ZC3H15, ZCCHC2, ZDHHC14, ZFAND2A, ZFPM1, ZFTRAF1, ZGLP1, ZNF10, ZNF133, ZNF213, ZNF225, ZNF232, ZNF274, ZNF331, ZNF341, ZNF346, ZNF415, ZNF445, ZNF513, ZNF530, ZNF557, ZNF560, ZNF578, ZNF668, ZNF689, ZNF764, ZNF780A, ZNF784, ZNF844, ZNF880, ZPR1, ZSCAN18, ZSWIM2

Column: 13059_2019_1818_MOESM6_ESM.xlsx-type-spec_meth_SV-expr-Unnamed_1
Caption: correcting for cancer type and CNA with SSV breakpoints (Fig. 3a and Additional file **6**)  Additional file 6. Related to Fig. 3. By distance metric method: complete set of gene-level correlations between expression and nearby SSV event for each individual cancer type (using regression model with corrections for cancer type and CNA). Data for the 893 CGI DNA methylation probes showing both high cancer type-specific methylation and significant positive correlation between expression and SSV breakpoint for any one of the 20 cancer types surveyed (from Fig. 3d) are in a separate data tab
Genes (170): ACOXL, ACP7, ACTL9, ACTR5, ADAM11, ADAMTS10, ADAMTS20, ADCY8, ADO, AIFM3, ALDH18A1, ALDOA, ANKRD23, AP3D1, ARMC7, ASPNAT, ATP11A, BARHL2, BBS2, BCL2, C1QL2, C1QTNF4, C1orf87, CAPN12, CASR, CAV2, CBLC, CCDC177, CCND2, CD274, CDH1, CDH15, CDH7, CDK11B, CELF5, CETN1, CFAP74, CLDN11, CNNM1, COX14, COX6A2, CRYGD, CSMD1, CTNNA2, CYTH2, DAPK1, DCC, DDAH2, DLC1, DLX3, DRD2, DRD3, ELAVL2, EPHA3, EPHA8, ERBB2, ERG, EVX2, FAM171B, FBXO27, FERD3L, FGF3, FGF4, FGF9, FHAD1, FOXR1, GABRA5, GABRB1, GABRB2, GABRG3, GADL1, GMPR, GRIK1, GRM1, HAPSTR1, HJV, HMX3, HS3ST2, HTR1E, IGF2BP1, ING5, IZUMO2, KCNA2, KCNC2, KCNQ4, KCNV1, KCTD13, KIF17, KISS1R, KLC3, KRTCAP3, LIPE, LMX1A, LRP2, LRRC55, MAPK4, MCHR2, MOV10L1, MRPL20, MT3, MTCH1, MYC, MYOCD, NANOS2, NCAM2, NECAB2, NEUROD2, NEUROG2, NPFFR1, NR4A3, NR5A1, NTAN1, NUBP2, ODAD4, PAX7, PCGF3, PDCD6, PHYHIP, PHYHIPL, PIAS3, PLPP2, PPFIA1, PTGDR2, PTPRO, RSPO2, RSPO3, RYR1, SACK1C, SGCZ, SIM1, SLC25A29, SLC30A3, SLC66A2, SLC6A19, SLC7A14, SLC9A2, SPOCK3, SPX, SYDE1, SYN3, SYNDIG1L, TBC1D8, TERT, TEX14, TMEFF2, TMEM17, TMEM215, TRIM17, TRIM62, TRPC6, TRPM1, TRPM4, TRRAP, TSPAN17, TSPAN2, UEVLD, UNC5D, UPK3A, URAD, VGLL3, VSTM2B, WIPI2, ZDHHC22, ZFPM2, ZFR2, ZKSCAN4, ZMAT4, ZNF341, ZNF74, ZNF75A

Column: 13059_2019_1818_MOESM5_ESM.xlsx-top_mRNA_DM_method_fdr10-altered_expression_expression_0_4SD_from_median_for_the_case_harboring_the_breakpoint
Caption: distance of 1 Mb is then assessed. b Numbers of significant genes (FDR < **5**)  Additional file 5. Related to Fig. 2. By distance metric method: complete set of gene-level correlations between expression and nearby SSV event, according to regression model applied (i.e. what covariates were considered). The top significant mRNAs (FDR < 10%, correcting for cancer type and CNA) and related information are highlighted in a separate Excel tab. Results for microRNAs are provided in a separate Excel tab. Also includes Gene Ontology (GO) terms associated with genes positively correlated (FDR < 5%, with corrections for cancer type and CNA) with occurrence of SSV in proximity to the gene
Genes (863): AAMDC, ABCC4, ABCG5, ABCG8, ABO, ACAA2, ACCSL, ACSF2, ACTL6B, ADAM2, ADAM30, ADAM7, ADD1, ADM2, ADTRP, AFDN, AFG2B, AFM, AGAP2, AGO2, AIFM3, AIP, AKAP1, AKIRIN1, AKR1C1, AKR1C2, AKR1C3, AKR1D1, ALX1, AMBRA1, AMD1, ANAPC5, ANGPTL4, ANGPTL6, ANGPTL8, ANXA11, AP5B1, APBB2, APCS, APLP1, AQP10, ARC, ARFGAP1, ARHGAP35, ARID1B, ARID2, ARL16, ARL5C, ARL6IP5, ARMC8, ASB15, ASB18, ASCC2, ASIC2, ASIC5, ASS1, ATAD1, ATG14, ATG9A, ATL2, ATP11A, ATP5F1A, ATP6V0A2, AURKAIP1, B4GALNT1, BAP1, BCL2, BET1L, BFAR, BICRAL, BMP10, BST1, BTBD18, BTBD9, BTG3, BTG4, BUB1B, BUD23, C11orf65, C16orf90, C1QL2, C1QTNF12, C1orf185, C2, C20orf202, C22orf42, C7orf33, C8orf33, C8orf82, C9orf153, CA14, CADM2, CALR, CALR3, CAMTA1, CAPS2, CAPZA2, CASR, CCDC59, CCDC63, CCDC66, CCDC82, CCER1, CCL25, CCL28, CCNE1, CD274, CD276, CD46, CDC25B, CDC34, CDCA5, CDHR4, CDK11A, CDK4, CDKN2A, CDKN2B, CEACAM16, CEACAM6, CEBPB, CELA1, CENPN, CENPW, CEP41, CER1, CETN1, CFAP74, CFHR2, CHCHD4, CHCT1, CHD5, CHD7, CHMP2A, CIC, CIRBP, CIROZ, CKS1B, CLCA1, CLDN10, CLDN6, CLEC2L, CLPTM1L, CLRN1, CMPK2, CNBD2, CNGA3, CNN1, CNPY3, COASY, COL14A1, COMMD5, COP1, CORO1B, COX5B, CPA4, CPAMD8, CPM, CPTP, CREB3L1, CRIP2, CRISP1, CRKL, CRPPA, CRX, CRYBA1, CS, CSDE1, CSH2, CSMD1, CSN1S1, CSN2, CSRP2, CSTF1, CTDSP2, CTNNA1, CUL4A, CYC1, CYP11B1, CYP1A2, CYP27B1, DBNL, DDOST, DDX49, DDX55, DEFB118, DEFB123, DEFB132, DEUP1, DHX32, DHX40, DIPK1B, DISP3, DMRTC2, DNAAF19, DNAAF3, DNAH1, DNAJB7, DNAJC5G, DNMT3L, DOLK, DPY19L4, DRD3, DRG2, DTNA, DVL1, DXO, DYDC1, DYDC2, DYNLRB2, E2F1, EBNA1BP2, EDDM3A, EDDM3B, EEF1AKMT3, EFCAB12, EFCAB3, EFNA5, EGFR, EGLN1, EID1, EIF2S2, EIF3A, ELOVL3, EME1, EMILIN3, EN1, ENHO, ENO1, ENPEP, EPG5, EPHB2, ERBB2, ERBB4, ERG, ESRRA, ESYT3, ETAA1, ETV4, EVX1, EXO5, EZR, F11, F13B, FAAP24, FAM120B, FAM178B, FAM180B, FAM194C, FAM217A, FANCA, FASN, FBP2, FBXL18, FBXL20, FBXO17, FBXO27, FBXO47, FCER1A, FDPS, FEM1A, FEN1, FGF19, FGF3, FGF4, FGFR3, FHL3, FIP1L1, FKBP14, FNDC9, FOXC1, FOXR1, FSCB, FST, G0S2, G6PC1, GABPB1, GABRR2, GADL1, GAL3ST3, GALNS, GALNTL5, GAS2, GBA1, GFRAL, GHSR, GINS2, GLCE, GLT6D1, GLT8D1, GPAA1, GPC5, GPD1L, GPR37L1, GRB7, GSX2, GUSB, HAP1, HAUS3, HBE1, HDAC11, HDAC3, HDGFL1, HDHD2, HEATR4, HECTD3, HHIPL2, HIBADH, HIPK4, HJURP, HMGCS2, HNF4A, HORMAD2, HOXC9, HOXD1, HOXD9, HRH3, HSCB, HSF1, HSF2BP, HTN1, ICAM2, IDE, IFNA10, IFNA21, IFNA4, IFNA7, IFNL1, IFNL2, IFRD1, IFT81, IGF2, IGF2BP3, IGFBP5, IKZF2, IL22, IL26, INHBC, INSL4, INTS11, IRF2, ISL2, IZUMO2, JMJD4, JMJD8, KASH5, KATNA1, KATNAL2, KCMF1, KCNIP4, KCNJ4, KCNQ2, KCNU1, KDM2B, KEAP1, KERA, KHDC3L, KIF21A, KIF26A, KIF5A, KIRREL2, KLC4, KLHL10, KLHL22, KLHL35, KLHL9, KLLN, KRT12, KRT26, KRT36, KRT82, LAMC1, LANCL2, LBR, LBX2, LCE4A, LCE6A, LCN12, LEUTX, LIN9, LIPC, LIPG, LIPJ, LMX1A, LPL, LRP1B, LRRC10, LRRC26, LRRC46, LRRC74A, LSM4, LTO1, LY6H, LYAR, LYG2, LYZL4, LZTR1, MAD2L1BP, MAF1, MAPK8, MAS1, MAU2, MBD3L1, MCL1, MDM2, ME2, MEA1, MEAK7, MED15, MED28, MED8, METTL13, METTL25, MIA2, MICAL1, MIEN1, MINDY3, MIP, MIS12, MLC1, MMAA, MMD, MMP19, MMP20, MMP27, MRGPRX2, MRPL2, MRPL20, MRPL21, MRPL28, MRPS16, MRTFB, MS4A5, MSANTD4, MTFMT, MTNR1B, MYC, MYCBPAP, MYCL, MYT1L, NAB2, NAIF1, NAP1L4, NAV3, NAXE, NCCRP1, NCEH1, NCOA7, NDUFC2, NECAB3, NEUROD2, NEUROD4, NF1, NHSL3, NISCH, NKAIN1, NME6, NOCT, NOL4L, NOP10, NOTO, NOX3, NPRL3, NRROS, NSRP1, NUDCD3, NUTM2G, NXNL1, NYAP1, OPLAH, OPN5, OR10A7, OR10J1, OR10P1, OR10R2, OR11G2, OR11H1, OR14A16, OR1E1, OR1F1, OR1M1, OR2A12, OR2A14, OR2A2, OR2A5, OR2AK2, OR2AT4, OR2F1, OR2J3, OR2Y1, OR3A2, OR3A3, OR4A16, OR4D1, OR4D2, OR4D6, OR4F17, OR4K1, OR4K2, OR4K5, OR4Q3, OR4S2, OR51B4, OR51B5, OR51Q1, OR51V1, OR52A1, OR52B4, OR52D1, OR52E6, OR52L1, OR56A4, OR5AR1, OR5AU1, OR5D18, OR5M1, OR5M10, OR5P2, OR5V1, OR6B1, OR6C1, OR6C2, OR6C3, OR6C6, OR6C65, OR6C68, OR6C74, OR6C76, OR6K2, OR6S1, OR7A10, OR7C2, OR7D4, OR7G2, OR7G3, OR8H1, OR9A4, OR9G4, ORC3, ORMDL3, OS9, OSGIN2, OVCH1, OXT, OXTR, PAAF1, PADI4, PARM1, PBK, PCDHGA8, PCID2, PCIF1, PCNX3, PDCD1LG2, PDE4DIP, PEX10, PFDN1, PGAP3, PHF10, PHKG1, PHOX2A, PI4KA, PIGV, PIK3CA, PIP5KL1, PITPNA, PKD2L1, PKHD1, PKIB, PLCXD3, PLEKHA2, PLEKHB1, PLN, PMM1, PNMT, POC1A, POC1B, PODN, POGLUT3, POLR2F, POLR3B, POTEH, POU2AF2, PPAN, PPARG, PPIAL4G, PPP1R12A, PPP1R16A, PPP2R1B, PPP2R5B, PPP2R5D, PPT1, PRB4, PRDM9, PRKAG3, PRKCE, PRLH, PRSS16, PRSS33, PRSS55, PRSS58, PRX, PSMA1, PSMB6, PTEN, PTGR2, PTPN3, PUF60, PUSL1, PYDC1, QRICH1, RAB11FIP3, RAB3GAP1, RAC3, RAD9B, RAE1, RALBP1, RANBP1, RAPGEF3, RB1, RBFA, RBFOX1, RBM17, RBM5, RBMS2, RDH8, REG4, RET, RFPL2, RFX4, RGS21, RGS9BP, RHBDD1, RIC8A, RIPOR1, RNF113B, RNF126, RNF133, RNF135, RNF182, RPF1, RPF2, RPH3AL, RPL21, RPL6, RPL7L1, RPL8, RREB1, RRH, RRP36, RRS1, RSAD2, RSBN1, RTP2, RYR1, SAMD7, SCGB1D2, SCGB2A1, SCGB2A2, SCLY, SCP2D1, SCUBE2, SCYL1, SEC11A, SEC61G, SELENOI, SEMA3G, SEMA4C, SENP1, SEPTIN3, SERPINA12, SGSM1, SH2D1B, SHARPIN, SHLD1, SKIL, SLC17A2, SLC17A6, SLC17A7, SLC22A16, SLC22A7, SLC22A9, SLC25A34, SLC26A2, SLC27A4, SLC29A1, SLC35A5, SLC35B1, SLC35F3, SLC35H1, SLC38A9, SLC39A8, SLC4A1AP, SLC4A9, SLC50A1, SLC52A2, SLC5A11, SLCO4C1, SMAD2, SMAD4, SMAP1, SMC1B, SMCP, SNAP29, SOCS2, SOHLH1, SOWAHA, SPACA9, SPAG5, SPATA16, SPDEF, SPDYE4, SPG21, SPINT1, SPINT4, SPMIP7, SPO11, SPOP, SRARP, SRRT, STAMBP, STATH, STH, STIM2, STK11, STK39, STMN1, STRA8, STX19, SUMF1, SUN5, SUPT20H, SYCP1, TAAR2, TAAR5, TAAR6, TAAR8, TAAR9, TACC3, TAF1A, TAF5, TAFA4, TARM1, TAS1R3, TAS2R16, TAS2R7, TAS2R9, TBC1D21, TBC1D22A, TCIM, TDRD12, TECRL, TENT5C, TERB2, TERT, TEX10, TEX29, THAP2, THAP7, THAP8, TICRR, TIMP4, TINCR, TJAP1, TLCD1, TMED2, TMEFF1, TMEM196, TMEM202, TMEM207, TMEM209, TMEM266, TMEM95, TMPRSS3, TOMM40, TOPAZ1, TP53, TP63, TPH2, TPSAB1, TPSB2, TRAF4, TRAIP, TRIM2, TRIM62, TRIM77, TRIT1, TRMT11, TSC1, TSGA13, TSPAN19, TSPAN31, TSPO2, TSTD2, TTC9C, TTLL5, TUBA4A, TUBG2, UBAP1, UBE2J2, UBE2R2, UBE2U, UBR3, UBXN4, UCHL5, UCMA, UCN3, UGT2A3, UGT2B11, UPB1, UPF3A, UPK2, USP22, USP32, USP38, USP50, VEGFA, VGLL4, VNN2, VSTM2B, VWA1, VWA5B2, VWC2, VXN, WASHC5, WBP2NL, WDR82, WNT1, WNT3A, WNT7A, YY1, ZAR1L, ZBED4, ZBTB42, ZFAND3, ZFP90, ZFTRAF1, ZFYVE27, ZIM2, ZMYND10, ZNF250, ZNF256, ZNF257, ZNF350, ZNF354C, ZNF384, ZNF418, ZNF419, ZNF486, ZNF492, ZNF530, ZNF560, ZNF578, ZNF676, ZNF679, ZNF682, ZNF7, ZNF716, ZNF74, ZNF784, ZNF98, ZSCAN23, ZSCAN4, ZYG11A
